Paper: PMC8595721
Gene lists read by software from the paper's tables and supplementary files (Rummagene). Names were converted to human gene symbols, whatever the organism studied; row order is not kept.

Column: 41598_2021_1848_MOESM1_ESM.xlsx-Table_S4-Unnamed_6
Caption: An overall mapping of 94.6% was observed across samples of all age groups (Table **S1**)  Supplementary Information
Genes (141): ABCC9, ADCY6, ADRB2, ANKRD27, AQP4, ARID5B, ARRDC4, ATP2B2, BACH1, BANF1, BCHE, BCL2L14, BCL9L, BMPR1A, CACNA1C, CALM1, CASQ2, CCDC63, CCNE1, CDON, CIART, CLIP4, CNNM1, CNTFR, COL1A1, COLQ, CSRNP1, CXXC4, DKK2, EIF4EBP2, EIF5A, ESR1, ESRRG, EXD2, F5, FNIP1, FRAS1, FREM2, FZD4, GAA, GAB2, GFOD1, GLIPR1L2, GRAMD1A, GRAMD2A, GRIP2, HDAC9, HOXD4, HR, HSPA6, HSPB1, HSPB8, HSPG2, IER3, IFI6, IGDCC4, IL6R, IREB2, ISG15, ITGB6, KANK2, KIF1B, KLHL21, LGI1, LPL, LRRC8B, LRRN1, MAFF, MAP3K15, MFGE8, MGARP, MITF, MPDZ, MT-ATP8, MT-ND3, MX2, MYH8, MYOD1, N4BP1, NABP1, NNT, NOL3, NR1D2, NR4A2, OTUD4, PAFAH1B3, PANK1, PER1, PFKFB2, PGK2, PLN, PLSCR4, PMP22, POU6F2, PPP1R3B, PPP4R4, PRG4, PRKAR2A, PROX1, PRUNE2, PTGES, QSOX1, RASGRP2, RIMS2, RIPOR2, RNF122, RNF145, RPS26, S100A16, SDR16C5, SKAP1, SLC16A7, SLC20A1, SLC25A33, SLC29A1, SLC38A2, SLC4A7, SLC5A3, SLC7A8, SLC9A1, SLC9D1, SLCO4A1, SMAD3, SORT1, ST3GAL1, TANC1, TECRL, TFRC, TLE3, TMT1B, TNIK, TULP4, TWIST1, UCP3, VLDLR, VSTM2L, XPO4, ZBTB10, ZBTB38, ZNF135, ZNF385A

Column: 41598_2021_1848_MOESM1_ESM.xlsx-Table_S7-Table_S7_Primer_details_for_real_time_quantitative_PCR_RT-qPCR
Caption: An overall mapping of 94.6% was observed across samples of all age groups (Table **S1**)  Supplementary Information
Genes (11): ACTA1, COL1A1, COL1A2, FABP3, HSPA6, HSPB1, IL17A, MYOD1, PPIB, RUNX1, SOCS3
